Source: Rummagene, which extracts columns of genes from supplementary tables. Genes are given as human symbols even where the study used another organism, and not in the table's order.

Genes (2395): AAGAB ABCB1 ABCC1 ABCC4 ABCD2 ABCD3 ABCE1 ABCF1 ABCF2 ABCF3 ABHD2 ABRAXAS2 ABTB3 ACBD5 ACBD6 ACIN1 ACLY ACP1 ACSL3 ACSL4 ACTB ACTG1 ACTL6A ACTN1 ACTN4 ACTR10 ACTR1A ACTR2 ACTR3 ACTR6 ACTR8 ADAM17 ADCY6 ADD1 ADGRL2 ADH5 ADK ADNP ADRM1 ADSL AFF4 AFG2A AGO2 AGPAT5 AHCTF1 AHCY AHSA1 AIMP1 AK2 AKAP1 AKAP11 AKAP12 AKAP13 AKAP8L AKAP9 AKR1B1 AKR1D1 ALCAM ALDH3A2 ALDOA ALYREF AMD1 AMOTL1 ANAPC7 ANGPTL3 ANK2 ANKIB1 ANKMY2 ANKRD17 ANKRD46 ANP32A ANP32B ANP32E ANTXR1 ANXA11 ANXA5 ANXA6 ANXA7 AP1AR AP1B1 AP1M1 AP1S1 AP2B1 AP2M1 AP3B1 AP3B2 AP3D1 APBB1 APBB3 APEH APEX1 API5 APLF APP APPBP2 APPL1 ARAP3 ARB2A ARCN1 ARFIP1 ARFIP2 ARGLU1 ARHGAP1 ARHGAP36 ARHGDIA ARHGEF40 ARID1A ARID1B ARID2 ARID4B ARIH1 ARIH2 ARL13B ARL14EP ARL15 ARL3 ARL4C ARL6IP4 ARL8A ARL8B ARMC1 ARPC1B ARPC2 ARPC3 ARPC5 ARRB2 ARVCF ASCC3 ASNS ASPSCR1 ASXL1 ASXL2 ASXL3 ATAD1 ATE1 ATF7 ATF7IP ATG3 ATIC ATL2 ATOX1 ATP10D ATP11C ATP1A1 ATP1A3 ATP2A2 ATP2C1 ATP5MJ ATP5MK ATP6V0A1 ATP6V0D1 ATP6V1A ATP6V1E1 ATP6V1G1 ATP6V1H ATP7A ATP8A1 ATRX ATXN10 ATXN2 ATXN2L ATXN3 ATXN7L3B AUP1 AURKB AZI2 AZIN1 BABAM2 BAG1 BAG2 BAG5 BAG6 BANF1 BARD1 BAX BAZ1B BCAP31 BCAT1 BCCIP BCL2L13 BCLAF1 BCOR BDH2 BET1 BET1L BICD2 BIRC2 BIRC5 BIRC6 BLM BLVRA BMPR1A BNIP1 BNIP3 BOLA2 BPTF BRAP BRCA1 BRD3 BRD7 BRD8 BRD9 BRIP1 BRIX1 BRMS1 BSG BTBD2 BTF3 BTF3L4 BTN2A1 BTRC BUB1 BUB1B BUB3 BUD31 BZW1 C11orf96 C12orf57 C18orf32 C19orf53 C1orf115 C1orf35 C4orf46 C5orf22 C9orf78 CACFD1 CACYBP CALCOCO2 CALD1 CALM1 CALR CAMK4 CAMSAP1 CAND1 CANX CAP1 CAPRIN1 CAPZA2 CARHSP1 CASC3 CASP3 CASTOR2 CBFA2T2 CBS CBX1 CBX3 CBX5 CCAR1 CCAR2 CCDC12 CCDC138 CCDC14 CCDC167 CCDC25 CCDC43 CCDC47 CCDC50 CCDC6 CCDC71L CCDC77 CCDC85C CCNA2 CCNB2 CCND1 CCP110 CCT2 CCT3 CCT4 CCT5 CCT6A CCT7 CCT8 CD276 CD2BP2 CD320 CD47 CD81 CDC123 CDC16 CDC20 CDC25B CDC27 CDC34 CDC37 CDC42 CDC42EP3 CDC42EP4 CDC42SE1 CDC50A CDC5L CDC7 CDC73 CDCA2 CDCA5 CDCA7L CDH2 CDK1 CDK13 CDK2 CDK5 CDK5RAP2 CDK5RAP3 CDK6 CDK9 CDKAL1 CDKN1C CDKN2AIP CDV3 CDYL CEBPZ CELF3 CEMIP CENPE CENPF CENPH CENPI CENPK CENPL CENPN CENPO CENPQ CENPU CEP131 CEP135 CEP152 CEP162 CEP170 CEP20 CEP290 CEP350 CEP44 CEP57 CEP78 CEP97 CETN2 CETN3 CFAP298 CFAP36 CFDP1 CFL1 CFL2 CHAF1A CHAMP1 CHCHD2 CHCHD3 CHD4 CHD7 CHD8 CHEK1 CHFR CHGA CHML CHMP1A CHMP1B CHMP2A CHMP4B CHMP5 CHMP6 CHMP7 CHORDC1 CHP1 CHRNA3 CHTOP CIP2A CISD1 CISD2 CKAP2 CKAP2L CKAP5 CKB CKLF CKS1B CKS2 CLASP1 CLEC16A CLGN CLIC1 CLIC4 CLINT1 CLNS1A CLPTM1L CLTA CLTC CLUH CMAS CMC4 CMPK1 CMSS1 CNN3 CNOT1 CNOT4 CNOT8 CNOT9 CNP COA1 COA4 COG4 COMMD4 COMMD9 COP1 COPA COPB1 COPB2 COPE COPG1 COPG2 COPS2 COPS3 COPS5 COPS7A COPS7B COPS9 COPZ1 CORO1A CORO1C COX6B1 COX7A2 CPD CPLX2 CPNE3 CPSF1 CPSF2 CPSF3 CPSF7 CPT1A CRABP1 CRABP2 CRBN CREBBP CRIP2 CRIPT CRMP1 CSDE1 CSNK1A1 CSNK2A1 CSNK2B CSRP1 CSRP2 CSTB CSTF2T CTBP1 CTBP2 CTCF CTIF CTNNA1 CTNNB1 CTNNBIP1 CTNND1 CTPS1 CTTN CUEDC2 CUL1 CUL3 CUL4A CUL4B CUL7 CUX1 CWF19L1 CYB561 CYB5A CYB5R1 CYB5R3 CYCS CYFIP1 CYGB CYP51A1 CYRIB CZIB DAB2IP DACH1 DAG1 DARS1 DBI DBN1 DBNL DCAF13 DCAF15 DCAF5 DCAF6 DCAKD DCK DCLRE1A DCTN1 DCTN2 DCTN4 DCTPP1 DCUN1D1 DCUN1D5 DDB1 DDC DDI2 DDR2 DDX1 DDX20 DDX27 DDX39A DDX39B DDX3X DDX41 DDX46 DDX5 DDX50 DDX56 DDX6 DEK DENR DESI2 DFFA DHCR24 DHFR DHPS DHRS1 DHRS7 DHX15 DHX33 DHX36 DHX40 DHX57 DHX9 DIABLO DIAPH1 DIP2B DKC1 DLG3 DLG5 DLGAP4 DLGAP5 DLK1 DNA2 DNAJA1 DNAJA2 DNAJB1 DNAJB2 DNAJB5 DNAJB6 DNAJC7 DNAJC8 DNAJC9 DNM1L DNMT1 DNMT3A DNTTIP2 DONSON DPCD DPF2 DPH5 DPYSL2 DPYSL3 DPYSL4 DPYSL5 DRAP1 DRG1 DSCC1 DSTN DTD1 DTL DUS3L DUT DYNC1H1 DYNC1I2 DYNC1LI1 DYNC1LI2 DYNC2LI1 DYNLL1 DYNLL2 DYNLRB1 DYNLT1 DYNLT2B DZIP3 EAPP EBNA1BP2 ECPAS ECT2 EDF1 EDRF1 EEF1A2 EEF1B2 EEF1D EEF1G EEF2 EFHD2 EFTUD2 EGLN1 EHMT1 EHMT2 EID1 EIF1 EIF1AD EIF2AK2 EIF2B1 EIF2B2 EIF2S1 EIF2S2 EIF2S3 EIF3A EIF3B EIF3D EIF3E EIF3G EIF3H EIF3I EIF3J EIF3K EIF3L EIF3M EIF4A1 EIF4B EIF4EBP1 EIF4G1 EIF4G2 EIF4H EIF5 EIF5B ELAVL1 ELAVL3 ELAVL4 ELOA ELOB ELOC ELP2 ELP3 EMC3 EMC4 EMD EMG1 EML4 ENAH ENO1 ENO2 ENSA ENY2 EP400 EPB41 EPB41L5 EPN1 EPN2 EPRS1 EPS15 EPS15L1 ERBIN ERC1 ERGIC3 ERH ESD ESRRG ESYT1 ETF1 EWSR1 EXO1 EXOC1 EXOC4 EXOSC10 EXOSC5 EXOSC8 EZR F2R FABP5 FADS1 FADS2 FAF1 FAF2 FAIM2 FAM107B FAM114A1 FAM120A FAM161A FAM162A FAM234A FAM50A FANCD2 FANCI FAR1 FARP1 FARSA FASN FBL FBXO28 FBXO3 FBXO5 FCF1 FDFT1 FEN1 FERMT2 FERRY3 FEZ2 FGFR1 FH FHL1 FIBP FIP1L1 FKBP1A FKBP3 FKBP4 FKBP8 FLAD1 FLNA FLNB FLOT2 FLVCR1 FN3KRP FNTB FOCAD FOXK1 FRG1 FRMD6 FRS2 FSCN1 FSD1 FTO FTSJ3 FUBP1 FUBP3 FUNDC2 FUS FXR1 FYTTD1 FZR1 G2E3 G3BP1 GABARAP GABARAPL2 GAP43 GAPDH GAPVD1 GAR1 GAREM1 GART GATA2 GATAD2B GBE1 GCC1 GCN1 GDAP1 GDI1 GDI2 GDPD1 GEMIN5 GEMIN8 GEN1 GFPT1 GFUS GGA1 GGA2 GGA3 GGCT GGPS1 GID8 GIGYF2 GINM1 GIPC1 GJC1 GKAP1 GLIPR2 GLMN GLOD4 GLUL GMFB GMNN GMPS GNA11 GNA12 GNA13 GNAI3 GNAO1 GNAQ GNAS GNB1 GNB2 GNE GNG11 GNG12 GNG2 GNG4 GNG5 GNG7 GNG8 GNL2 GNL3 GOLGA7 GOLGB1 GOLPH3L GON7 GOPC GPAT4 GPATCH11 GPATCH4 GPATCH8 GPI GPR107 GPR161 GPRASP2 GPRASP3 GPS1 GRB2 GSTA4 GSTO1 GSTP1 GTF2B GTF2E2 GTF2F1 GTF2F2 GTF2I GTF3C1 GTF3C4 GTF3C6 GTPBP4 GTSE1 H1-0 H1-10 H1-2 H1-3 H1-4 H1-5 H1-6 H2AC18 H2AC20 H2AX H2BC13 H2BC14 H2BC18 H2BC3 H2BC5 H3-3A H4C1 HACD2 HAND2 HAPSTR1 HARS1 HARS2 HAT1 HAUS3 HAUS7 HBS1L HCFC1 HDAC2 HDDC2 HDGF HDGFL2 HDGFL3 HDLBP HEATR1 HECTD1 HELLS HEMK2 HERC1 HERC2 HEXIM1 HGS HIF1A HIGD1A HILPDA HINT1 HIP1 HK1 HK2 HLTF HM13 HMBOX1 HMG20A HMGA1 HMGB1 HMGB2 HMGB3 HMGN1 HMGN2 HMGN3 HMGN4 HMOX2 HNRNPA0 HNRNPA1 HNRNPA2B1 HNRNPA3 HNRNPAB HNRNPC HNRNPD HNRNPDL HNRNPF HNRNPH1 HNRNPK HNRNPL HNRNPLL HNRNPM HNRNPR HNRNPU HNRNPUL1 HPCAL1 HPCAL4 HPF1 HPRT1 HSBP1 HSD17B12 HSD17B4 HSD17B7 HSDL1 HSF1 HSF2 HSP90AA1 HSP90AB1 HSP90B1 HSPA4 HSPA8 HSPB1 HSPH1 HTATSF1 HTT HUWE1 HYPK IARS1 ICA1 IDE IDI1 IFIT5 IFT25 IFT81 IGF2BP3 IL17RD ILF2 ILF3 ILRUN IMMT IMPDH1 IMPDH2 INA INCENP INPP5K INTS7 IPO5 IQCB1 IQGAP1 IRF2BP1 IRF2BP2 IRF2BPL IST1 ISYNA1 ITGB1 ITGB1BP1 ITM2B ITM2C ITPA IVNS1ABP JAK1 JAKMIP2 JOSD1 JPH4 JPT1 KARS1 KCTD10 KCTD2 KCTD3 KCTD5 KDM1A KDM2A KDM3A KDM3B KDM5B KHDRBS1 KHNYN KHSRP KIF11 KIF14 KIF15 KIF1A KIF20A KIF21A KIF22 KIF23 KIF2A KIF2C KIF3A KIF4A KIF5B KIF5C KIFC3 KLC1 KLHDC4 KLHL23 KLHL7 KNOP1 KNSTRN KNTC1 KPNA1 KPNA2 KPNA6 KPNB1 KRAS KRIT1 KTN1 LAMB1 LAMC1 LAMTOR1 LAMTOR5 LANCL1 LAPTM4A LARP1 LARS1 LASP1 LBR LDAH LDHA LDHB LENG1 LEO1 LGALS1 LGALS8 LIG3 LIMA1 LIMCH1 LIMD2 LIN7C LLGL1 LLPH LMBRD2 LMNA LMNB1 LMNB2 LRR1 LRRC3 LRRC41 LRRC49 LRRC59 LRRCC1 LRRFIP1 LRWD1 LSM12 LSM14A LSM14B LSM4 LSM5 LSM7 LSS LTA4H LTV1 LUC7L2 LYN LYPLA1 LYPLA2 LYPLAL1 LZIC LZTFL1 MAB21L1 MACO1 MACROH2A1 MACROH2A2 MAD1L1 MAD2L1 MAGEA12 MAGED1 MAGED2 MAGED4 MAK16 MAML3 MAP1A MAP1B MAP2 MAP2K6 MAP2K7 MAP3K1 MAP4 MAP7D1 MAPK6 MAPKAP1 MAPRE1 MARCKS MARCKSL1 MAT2A MAT2B MATR3 MAX MBD1 MBTPS2 MCL1 MCM10 MCM2 MCM3 MCM4 MCM6 MCM7 MCMBP MCPH1 MCRIP1 MCTS1 MDC1 MDH1 MDH2 MDN1 MED10 MED15 MED29 MED4 MEIS1 MEIS2 MELK METAP2 METTL2A METTL3 METTL5 MEX3A MFAP1 MFF MFN1 MFN2 MGA MGRN1 MGST1 MGST3 MIA3 MIB1 MICAL1 MID1IP1 MINDY2 MINDY3 MIOS MIS12 MIS18A MIS18BP1 MIX23 MKI67 MKLN1 MKRN1 MLH1 MLLT11 MNAT1 MND1 MOB3A MORC2 MORC3 MORF4L1 MORF4L2 MOV10 MPDZ MPRIP MPST MRPL24 MRPL47 MRPS6 MRTO4 MSANTD4 MSH2 MSH6 MSI2 MSN MTA1 MTA2 MTAP MTCH1 MTCL2 MTCL3 MTDH MTF2 MTFR1L MTHFD1 MTMR1 MTMR6 MTPN MTR MTREX MTURN MTX1 MTX3 MUC16 MXRA7 MYBL2 MYCBP MYCBP2 MYEF2 MYH10 MYH9 MYL6 MYO1B MYO6 MYSM1 MZT1 MZT2B N4BP1 N4BP2 NAA15 NAA16 NAA35 NAA50 NACA NAE1 NAP1L1 NAP1L4 NAP1L5 NAPA NAPG NARF NARS1 NASP NBR1 NCALD NCAM1 NCAPD2 NCAPD3 NCAPG NCAPH NCBP1 NCDN NCS1 NDC80 NDFIP1 NDRG2 NDUFA8 NDUFB10 NDUFB11 NDUFB6 NDUFS5 NECTIN1 NEDD8 NEFL NEFM NEK2 NEK7 NEK9 NEMF NES NEURL4 NF2 NFIB NFX1 NFXL1 NGLY1 NHERF1 NIFK NIN NIPBL NISCH NIT2 NKIRAS1 NME1 NMT1 NOAZFP NOC2L NOC3L NOL11 NOL7 NOLC1 NONO NOP16 NOP56 NOP58 NOSIP NPAT NPLOC4 NPM1 NRAS NSA2 NSD2 NSF NSFL1C NSG1 NSMCE2 NSUN2 NTMT1 NTPCR NUB1 NUCKS1 NUCLEOLIN NUDC NUDCD1 NUDCD2 NUDCD3 NUDT21 NUDT5 NUF2 NUMA1 NUMB NUP107 NUP133 NUP153 NUP155 NUP205 NUP214 NUP37 NUP50 NUP58 NUP62 NUP88 NUP93 NUP98 NUS1 NUSAP1 OBI1 OCIAD1 OCRL ODF2 OFD1 OGA OGFOD1 OGT OLA1 OPTN OSBP OSBPL8 OSTM1 OTUB1 OTUD3 OTUD5 OTUD7B OTULIN OTULINL P4HB PA2G4 PABPC1 PABPC4 PABPN1 PAF1 PAFAH1B1 PAICS PAIP1 PAIP2 PALLD PANK2 PANK3 PAPSS1 PARK7 PARP1 PARPBP PBDC1 PBK PBRM1 PCBP1 PCBP2 PCBP3 PCLAF PCLO PCM1 PCNA PCNP PCNT PCNX1 PCNX3 PDAP1 PDCD10 PDCD5 PDCD6IP PDCL PDCL3 PDE12 PDE3B PDE6D PDIA6 PDS5A PDS5B PDZD11 PEA15 PEBP1 PEG10 PEG3 PELI1 PET100 PEX19 PEX5 PFDN1 PFDN2 PFDN4 PFDN5 PFDN6 PFKFB3 PFKL PFN1 PFN2 PGAM1 PGAM5 PGD PGK1 PGM1 PGM2 PGM3 PGRMC1 PGRMC2 PHB1 PHB2 PHC2 PHF13 PHF14 PHF2 PHF23 PHF6 PHGDH PHIP PHKB PHOX2A PHOX2B PHYHIPL PI4K2A PIAS4 PIBF1 PICALM PIH1D1 PIK3C2A PIK3C2B PIK3C3 PIK3R2 PIK3R3 PIK3R4 PIN1 PIN4 PIP5K1A PITPNB PJA1 PJA2 PKM PKN2 PLAA PLCB4 PLCG1 PLD3 PLEC PLEKHA1 PLEKHA6 PLEKHJ1 PLEKHO1 PLK1 PLPP3 PLRG1 PLS3 PLXNA1 PLXNA2 PLXNA4 PM20D2 PML PMM1 PMS1 PMS2 PMVK PNMA1 PNMA2 PNMA8A PNN PNP POGK POLA2 POLD1 POLD2 POLI POLK POLR1A POLR1B POLR1D POLR1E POLR2A POLR2B POLR2H POLR3A POLR3B POLR3D POLR3K POMP POP7 POU2F1 PPA1 PPA2 PPAT PPCS PPDPF PPHLN1 PPIA PPID PPIF PPIH PPIL1 PPIL4 PPL PPM1A PPM1B PPM1E PPM1G PPP1CA PPP1CB PPP1CC PPP1R10 PPP1R12A PPP2CA PPP2CB PPP2R1A PPP2R1B PPP2R5C PPP2R5D PPP2R5E PPP3CA PPP3R1 PPP4C PPP4R2 PPP4R3A PPP5C PPP6C PPP6R1 PPP6R3 PRAF2 PRAME PRC1 PRDX1 PRDX2 PRDX5 PRDX6 PREB PREPL PRKACA PRKACB PRKAR1A PRKAR1B PRKDC PRMT1 PRMT3 PROX1 PRP4K PRPF18 PRPF19 PRPF3 PRPF31 PRPF6 PRPF8 PRPH PRRC2C PRXL2B PSAP PSIP1 PSMA1 PSMA2 PSMA4 PSMA6 PSMA7 PSMB1 PSMB2 PSMB3 PSMB7 PSMC1 PSMC2 PSMC3 PSMC4 PSMC5 PSMC6 PSMD1 PSMD10 PSMD11 PSMD12 PSMD13 PSMD14 PSMD2 PSMD3 PSMD4 PSMD7 PSMD8 PSMD9 PSME2 PSME3 PSME3IP1 PSMG2 PSMG3 PTBP1 PTGES3 PTK7 PTMA PTMS PTPN1 PTPN2 PTPN23 PTPRF PTRH2 PTS PUM1 PWP1 PYM1 QDPR QPRT QRICH1 RAB11B RAB11FIP5 RAB14 RAB18 RAB1A RAB23 RAB2A RAB2B RAB35 RAB39A RAB39B RAB3C RAB3GAP2 RAB7A RAB8A RABAC1 RABEP2 RABGEF1 RABGGTB RAC1 RACGAP1 RACK1 RAD1 RAD18 RAD21 RAD23A RAD23B RAD50 RAD51 RAD54L2 RAI1 RAI14 RALA RALY RAN RANBP1 RANBP2 RANBP3 RANGAP1 RAP1GDS1 RARS1 RB1 RBBP4 RBBP5 RBBP6 RBBP7 RBCK1 RBIS RBM22 RBM25 RBM28 RBM33 RBM34 RBM39 RBMS1 RBMS3 RBMX RBP1 RBSN RBX1 RCBTB1 RCC2 RCOR1 RDH11 RDX RECQL REEP2 REEP4 REEP5 RERE RET RFC1 RFC3 RFC4 RFC5 RFTN1 RGS5 RHEB RHOA RHOBTB3 RHOG RHOT1 RIC8A RING1 RINT1 RIOK3 RLIM RMDN3 RMI1 RMND5A RNASEH2A RND3 RNF114 RNF126 RNF13 RNF145 RNF146 RNF166 RNF167 RNF168 RNF187 RNF2 RNF20 RNF216 RNF220 RNF24 RNF25 RNF31 RNF40 RNF5 RNH1 RNMT RO60 ROCK2 RORB RP2 RPA1 RPA2 RPA3 RPF1 RPF2 RPL10 RPL10A RPL11 RPL12 RPL13 RPL13A RPL14 RPL15 RPL18 RPL18A RPL19 RPL21 RPL23 RPL23A RPL24 RPL26L1 RPL27 RPL27A RPL28 RPL29 RPL3 RPL30 RPL31 RPL32 RPL34 RPL35 RPL35A RPL37 RPL37A RPL38 RPL4 RPL5 RPL6 RPL7 RPL7A RPL7L1 RPL8 RPL9 RPLP0 RPLP1 RPLP2 RPN1 RPRD1A RPRD1B RPS11 RPS12 RPS13 RPS14 RPS15 RPS15A RPS17 RPS18 RPS19 RPS2 RPS20 RPS21 RPS23 RPS24 RPS25 RPS27 RPS27A RPS3 RPS3A RPS4X RPS5 RPS6 RPS6KC1 RPS7 RPS8 RPS9 RPSA RRBP1 RRM2 RRP1 RRP12 RRP15 RRP36 RRS1 RSBN1L RSF1 RSL1D1 RSL24D1 RSRC1 RTCB RTF1 RTL1 RTL8A RTL8B RTN1 RTN3 RTN4 RTRAF RUFY1 RUVBL1 RUVBL2 RWDD1 RYBP S100A10 S100A11 S100A6 SAAL1 SAE1 SAFB SAFB2 SAMM50 SAP18 SAP30 SAP30BP SAR1A SARM1 SARNP SART1 SBDS SBNO1 SC5D SCAF1 SCAF11 SCAF4 SCAMP1 SCAMP3 SCAMP4 SCCPDH SCD SCP2 SCRIB SDAD1 SDCBP SDE2 SEC13 SEC22B SEC23IP SEC24C SEC31A SEC61B SEC61G SEC63 SELENOI SELENOS SEPHS1 SERBP1 SERF2 SERPINB6 SESTD1 SET SETDB1 SETX SF1 SF3A1 SF3A2 SF3A3 SF3B1 SF3B2 SF3B3 SF3B6 SFN SFPQ SGPL1 SGTA SH2D3C SH3BGRL SH3BGRL3 SH3BP5L SH3GL1 SH3GLB1 SH3GLB2 SH3PXD2B SHD SHPRH SIAH2 SIN3A SINHCAF SIRT1 SKIC3 SKIC8 SKP1 SLC10A4 SLC16A1 SLC18A1 SLC1A4 SLC1A5 SLC20A1 SLC20A2 SLC23A2 SLC25A24 SLC25A6 SLC26A11 SLC29A1 SLC2A1 SLC2A6 SLC35G2 SLC38A2 SLC39A10 SLC39A6 SLC3A2 SLC4A1AP SLC4A2 SLC5A6 SLC6A11 SLC6A15 SLC6A2 SLITRK6 SLK SMARCA1 SMARCA4 SMARCA5 SMARCAD1 SMARCB1 SMARCC1 SMARCC2 SMARCD2 SMARCE1 SMC1A SMC3 SMC4 SMC5 SMC6 SMCHD1 SMG5 SMN1 SMS SMTN SMYD3 SNAP25 SNAP29 SNAPC3 SND1 SNF8 SNRNP200 SNRNP70 SNRPA SNRPA1 SNRPB2 SNRPC SNRPD1 SNRPD2 SNRPD3 SNU13 SNW1 SNX11 SNX4 SNX5 SNX6 SNX7 SOAT1 SOD1 SON SOX11 SOX21 SPAG5 SPAG7 SPAG9 SPART SPAST SPC24 SPCS1 SPECC1L SPEN SPG21 SPICE1 SPIN1 SPIN4 SPOP SPRTN SPTAN1 SPTBN1 SPTLC1 SQLE SQSTM1 SRI SRP14 SRP54 SRP68 SRP72 SRP9 SRPK2 SRPRA SRPRB SRRM1 SRRM2 SRRT SRSF1 SRSF5 SRSF6 SRSF9 SS18 SSB SSNA1 SSR3 SSRP1 STAM STAM2 STAMBP STARD3NL STARD4 STAT1 STAT3 STAU1 STEEP1 STIP1 STK26 STMN1 STMN2 STMN3 STMN4 STRA6 STRAP STRIP1 STRN STRN3 STRN4 STX10 STX12 STX1B STX4 STX8 STXBP1 SUB1 SUCO SUFU SUGT1 SUMO1 SUMO2 SUMO3 SUMO4 SUN1 SUPT16H SUPT5H SUPT6H SUZ12 SV2C SYAP1 SYF2 SYN1 SYNCRIP SYNE2 SYNPO SYT1 SYT11 SYT4 TACC2 TACC3 TADA1 TAF15 TAF7 TAGLN2 TALDO1 TANK TAOK1 TAOK3 TARDBP TARS1 TASOR TATDN1 TAX1BP1 TBC1D10B TBC1D15 TBC1D23 TBC1D31 TBC1D5 TBCA TBCB TBX3 TCAF1 TCEA1 TCEAL1 TCEAL2 TCEAL4 TCEAL7 TCEAL9 TCERG1 TCP1 TDP2 TDRKH TECR TERF2 TERF2IP TES TFAP2B TFAP4 TFIP11 TFRC TGFBI THOC2 THOC3 THOC7 THRAP3 THUMPD3 THYN1 TIGAR TIMCC TIMELESS TIMM10 TIMM13 TIMM8A TIMM8B TIMM9 TIPRL TK1 TKT TLK1 TLN1 TMA7 TMEM179 TMEM184C TMEM209 TMEM230 TMEM248 TMEM59 TMOD1 TMOD2 TMOD3 TMPO TMSB4X TMUB2 TMX1 TMX2 TNKS TNKS2 TNPO1 TNPO3 TNRC18 TOLLIP TOM1 TOM1L1 TOM1L2 TOMM20 TOMM34 TOMM5 TOMM70 TOP1 TOP2A TOP2B TOPORS TOR1AIP1 TOR1AIP2 TP53 TP53BP1 TP53BP2 TP73 TPD52 TPD52L2 TPI1 TPM1 TPM3 TPM4 TPR TPT1 TPX2 TRAF2 TRAF4 TRAF7 TRAFD1 TRAPPC12 TRAPPC13 TRAPPC4 TRIAP1 TRIM11 TRIM2 TRIM24 TRIM28 TRIM32 TRIM37 TRIO TRIP11 TRIP12 TRIP4 TRIR TRMT1L TRMT6 TSC22D1 TSG101 TSNAX TSPYL4 TSPYL5 TTC1 TTC28 TTC4 TTC5 TTC8 TTYH3 TWF1 TXLNA TXLNG TXN TXNDC17 TXNDC9 TXNIP TXNL1 TXNL4A TXNRD1 TYMS U2SURP UAP1 UBA1 UBA2 UBA3 UBA5 UBA52 UBA6 UBAC1 UBAP1 UBAP2L UBE2A UBE2C UBE2E1 UBE2E3 UBE2G2 UBE2H UBE2I UBE2J1 UBE2J2 UBE2K UBE2L3 UBE2M UBE2N UBE2O UBE2Q1 UBE2R2 UBE2S UBE2T UBE2V1 UBE2V2 UBE2Z UBE3A UBE4B UBFD1 UBL4A UBL5 UBL7 UBLCP1 UBQLN1 UBQLN2 UBQLN4 UBR1 UBR3 UBR4 UBR7 UBTF UBXN1 UBXN2A UBXN2B UBXN4 UBXN7 UBXN8 UCHL1 UCHL5 UCK2 UFD1 UFM1 UHRF1 UHRF2 UIMC1 UNC45A UNC5B UNC5C UPF1 UPF3B UROD USO1 USP1 USP11 USP13 USP14 USP16 USP20 USP22 USP24 USP25 USP28 USP33 USP34 USP37 USP38 USP4 USP42 USP47 USP48 USP5 USP6NL USP7 USP9X UTP11 UTP18 UTP3 UTP4 VAMP7 VANGL2 VAPA VAPB VARS1 VASN VAT1 VBP1 VCL VCP VCPIP1 VDAC1 VDAC3 VIM VIRMA VLDLR VPS13A VPS13C VPS25 VPS26A VPS26C VPS33A VPS33B VPS35 VPS36 VPS39 VPS45 VPS4B VPS72 VRK1 VSNL1 VTI1A VTI1B WAPL WARS1 WASHC4 WBP11 WBP1L WBP4 WDR11 WDR12 WDR3 WDR35 WDR45B WDR46 WDR48 WDR74 WDR82 WDTC1 WIZ WRAP73 WRNIP1 XAGE1A XIAP XPC XPO1 XPO4 XPO5 XPR1 XRCC4 XRCC5 XRCC6 XRN2 YARS1 YBX1 YEATS4 YIPF3 YJU2 YKT6 YTHDF2 YWHAB YWHAE YWHAG YWHAH YWHAQ YWHAZ YY1 ZBTB1 ZBTB5 ZC3H11A ZC3H14 ZC3H15 ZC3H4 ZC3HAV1L ZC4H2 ZEB2 ZFAND2B ZFAND5 ZFAND6 ZFYVE16 ZGRF1 ZKSCAN1 ZMAT2 ZMPSTE24 ZMYM2 ZMYM3 ZMYM4 ZNF207 ZNF24 ZNF280C ZNF281 ZNF292 ZNF318 ZNF326 ZNF451 ZNF512 ZNF536 ZNF618 ZNF638 ZNF644 ZNF655 ZNF706 ZNF711 ZNHIT1 ZNHIT3 ZNRD2 ZPR1 ZRANB2 ZSWIM8 ZUP1 ZW10 ZWINT
Column: mmc3.xlsx-Ubi-sites_ALL-Gene_names

Paper: PMC8050387 (part 2 of 2)
